Source: Rummagene, which extracts columns of genes from supplementary tables. Genes are given as human symbols even where the study used another organism, and not in the table's order.

Genes (5): B3GAT1 CD4 CD28 SELL CD8A
Column: 12979_2026_555_MOESM1_ESM.docx-1-surface_markers

Paper: PMC12896322
